Paper: PMC9655648
Source: Rummagene, which extracts columns of genes from supplementary tables. Genes are given as human symbols even where the study used another organism, and not in the table's order.

Column: ijms-23-12815.nxml--Remodeling_Complex
Genes (23): NFRKB, BAZ1A, SMARCB1, MCRS1, INO80E, SS18, ACTR5, PHF10, BPTF, ACTB, RBBP7, SMARCA2, ACTR8, TFPT, YY1, ARID2, RBBP4, ACTL6A, BRD7, SMARCE1, BRD9, PBRM1, UCHL5
